Paper: PMC9729304 (part 6 of 25)
Gene lists read by software from the paper's tables and supplementary files (Rummagene). Names were converted to human gene symbols, whatever the organism studied; row order is not kept.

Column: 41467_2022_35043_MOESM8_ESM.xlsx-SD_Control_cluster0-gene
Caption: cell expressing G2/M cell cycle phase markers (G2/Mhigh) or progenitor-like cells expressing alveolar markers (Elf**5**)  Supplementary Dataset 5
Genes (1230): AADAT, ABCA1, ABHD17B, ACACB, ACER3, ACIN1, ACSL1, ACSL3, ACSL4, ACSM3, ACTA2, ACTB, ACTG2, ACTN1, ACTR2, ACVR1, ADAM17, ADAMTS1, ADAMTS9, ADGRA3, ADGRG1, ADGRL2, ADNP, ADSS2, AEBP1, AFAP1, AFDN, AGFG1, AGPAT4, AHDC1, AJUBA, AK3, AKAP13, AKIRIN1, AKR1B1, AKR7A2, ALDH2, ALDH7A1, ALDOC, ALKBH5, ALPL, AMD1, AMPD3, ANK3, ANKIB1, ANKRD11, ANKRD12, ANKRD13C, ANKRD17, ANO6, ANTXR1, ANXA1, ANXA11, ANXA2, ANXA8, APC, APLP2, APOE, APP, AQP1, AQP5, AR, AREG, ARG2, ARHGAP20, ARHGAP21, ARHGAP28, ARHGAP35, ARHGDIA, ARID1A, ARID1B, ARIH1, ARL13B, ARL4A, ARPC1A, ARPC1B, ARRDC4, ASH1L, ASPH, ATE1, ATF3, ATP11A, ATP1A2, ATP1B3, ATP2A2, ATP2B4, ATP5F1E, ATP5ME, ATP6V1B1, ATRN, ATXN1, ATXN2L, AXL, AZIN1, B3GALNT1, B3GNT2, BACE2, BAG3, BAMBI, BASP1, BAZ1A, BAZ1B, BCAM, BCHE, BCO2, BECN1, BGN, BHLHE40, BIRC2, BIRC6, BLOC1S6, BMP7, BOD1L1, BOK, BOLA2, BRD1, BRD3, BRMS1, BTG2, BTN1A1, BZW2, C1R, C4B, CABCOCO1, CACNA2D1, CACYBP, CALD1, CALML3, CALU, CAMK2G, CAMK2N1, CAMK4, CAMSAP1, CAMSAP2, CAPZB, CARHSP1, CASP8AP2, CAST, CAV1, CAVIN1, CAVIN3, CCDC107, CCDC50, CCDC88A, CCN1, CCN2, CCNG1, CD14, CD164, CD200, CD24, CD2AP, CD320, CD44, CD47, CD48, CD59, CD63, CD81, CD82, CD9, CD99, CDC14A, CDC42, CDC42EP3, CDCP1, CDH1, CDH13, CDK12, CDKN1A, CDKN1B, CDO1, CEACAM1, CEBPB, CEBPD, CENPL, CEP164, CEP85L, CFL1, CGGBP1, CGN, CGNL1, CHD3, CHD4, CHD6, CHD7, CHD9, CHI3L1, CHIC2, CHL1, CHMP4C, CHST1, CIB2, CIRBP, CITED1, CITED2, CKB, CLCA1, CLDN3, CLDN4, CLDN7, CLIC1, CLINT1, CLMN, CLTA, CMIP, CMTM8, CNBP, CNN1, CNN3, CNP, COBL, COL12A1, COL14A1, COL16A1, COL17A1, COL18A1, COL2A1, COL4A1, COL4A2, COL4A5, COL5A2, COL7A1, COL9A2, COMT, COPB1, COTL1, COX17, COX5A, COX8A, COXFA4, CP, CPNE8, CRABP2, CRB3, CREB5, CREM, CRIM1, CRISPLD2, CRYAB, CSAD, CSN1S1, CSN3, CSRP1, CST3, CST6, CSTB, CTBP2, CTIF, CTNNAL1, CTSB, CTSC, CTSE, CTSH, CTSL, CTTNBP2NL, CXADR, CXCL1, CXCL12, CXCL14, CXCL16, CXCL2, CXCL3, CXXC5, CYP51A1, CYTIP, DAB2, DACH1, DAG1, DAPK1, DCLK1, DDAH2, DDIT3, DDIT4, DDT, DDX3X, DDX42, DENND2B, DEPTOR, DGKA, DGKI, DIP2C, DIPK2A, DKK3, DLK2, DLL1, DMD, DNAJA1, DNAJB1, DNAJC10, DNAJC21, DNMBP, DOCK1, DOCK3, DOCK8, DPEP1, DPY19L1, DPYSL3, DSC3, DSP, DST, DSTN, DUOX1, DUOXA1, DUSP1, DUSP22, DUSP6, DUSP7, DYNLL1, DYNLRB2, DYRK2, DZIP1, ECE1, ECHDC1, EDRF1, EEF1A1, EEF1D, EEF2, EFNA1, EFNB1, EFNB2, EGR1, EGR2, EHBP1, EHD4, EHF, EID1, EIF1, EIF3F, EIF3H, EIF4G3, ELF3, ELF5, ELOC, EML4, EMP1, ENC1, ENG, ENPP3, EPAS1, EPB41L2, EPB41L5, EPCAM, EPHA2, EPS15, EPS8L2, EPSTI1, ERMP1, ERRFI1, ETNK1, ETS2, ETV4, ETV5, EXT1, EZR, F2RL1, F3, FABP5, FADS1, FAM177A1, FAM20C, FAM3C, FAT1, FAU, FBLIM1, FBLN2, FBXL22, FBXO11, FBXO22, FBXO32, FDPS, FERMT1, FERMT2, FGF1, FGFR1, FGFR2, FGFRL1, FGG, FHDC1, FHOD3, FJX1, FKBP1A, FKBP4, FKBP9, FLNA, FLT1, FMOD, FOS, FOSB, FOXO1, FOXP1, FRK, FRMD6, FRMD8, FRYL, FST, FSTL1, FTH1, FURIN, FXYD3, GABARAP, GABARAPL1, GABARAPL2, GABBR1, GADD45A, GADD45G, GALNT18, GALNT3, GALNT7, GAS1, GAS6, GATA3, GDA, GDF15, GEM, GFPT1, GFRA3, GJA1, GJB2, GK, GLG1, GLO1, GLS, GLUL, GMNN, GNE, GNG10, GNG13, GOLGB1, GOLIM4, GOLM2, GON7, GOT2, GPC4, GPCPD1, GPM6B, GPSM3, GPX1, GRPEL2, GSN, GSS, GSTA4, GSTP1, GTF2F2, GTF2I, GTF3C1, H3-3B, HAS2, HBEGF, HDAC2, HDGFL3, HERC2, HERPUD1, HEXIM1, HIBADH, HIF1A, HIVEP3, HK2, HMGB2, HMGCS1, HMGN2, HMOX1, HNRNPA2B1, HNRNPH1, HNRNPR, HOMER1, HOMER2, HOOK1, HOPX, HS6ST1, HSD11B1, HSDL2, HSP90AA1, HSPA14, HSPA1B, HSPA2, HSPA4L, HSPB1, HSPH1, HTRA1, HUWE1, HYOU1, ICA1, ICAM1, ID2, ID3, ID4, IDH1, IDH2, IDI1, IER5, IER5L, IFI27, IFI30, IFITM1, IFITM3, IFNGR1, IFNGR2, IFRD1, IGBP1, IGFBP2, IGFBP4, IGFBP7, IL17B, IL18, IL6R, IMPDH2, ING1, ING2, IQGAP1, IQGAP2, IRAG1, IRF1, IRF6, IRS2, IRX4, IST1, ISYNA1, ITGA1, ITGA3, ITGA6, ITGA8, ITGB1, ITGB6, ITM2B, ITM2C, ITPKC, ITPR1, ITPR2, ITPRID1, JAG1, JAG2, JAM3, JMJD1C, JMY, JUN, JUNB, JUND, KCNH1, KCNK1, KCNK5, KCNQ5, KDM5B, KDM6B, KIF13A, KIF13B, KIF5B, KIRREL1, KIT, KITLG, KLF10, KLF13, KLF4, KLF5, KLF6, KLF7, KLHL21, KLHL29, KMT2A, KMT2E, KRAS, KRT14, KRT15, KRT17, KRT18, KRT19, KRT5, KRT8, LALBA, LAMA1, LAMA5, LAMB1, LAMB3, LAMC1, LAMC2, LBP, LCN2, LDLR, LEFTY1, LGALS3, LGALS7, LHFPL6, LIFR, LIMA1, LIPE, LMO1, LMO7, LMOD1, LONRF1, LPAR1, LPAR6, LPP, LRATD1, LRP1, LRRC8C, LRRC8D, LRRFIP1, LTBP1, LTBP2, LTBP3, LTBP4, LTBR, LTC4S, LUZP1, LY6E, LYN, LYPD3, MAFB, MAGED1, MAGI1, MAGI2, MAGI3, MALT1, MAN1A1, MAN1A2, MANF, MAP1B, MAP1LC3A, MAP3K20, MAP3K8, MAP4, MAP4K3, MAPK14, MAPKAPK2, MAPKAPK3, MARCKS, MAT2A, MATN2, MBNL2, MBP, MCEE, MCTP2, MDFIC, MDK, MDM2, ME1, MEDAG, MET, METTL9, MFGE8, MGLL, MGP, MGST1, MGST2, MGST3, MIA, MID2, MIDEAS, MME, MMP2, MPC2, MPDZ, MRC2, MSN, MSRB1, MSRB3, MT-ATP6, MT-ND1, MT-ND2, MT-ND3, MT-ND4, MT-ND4L, MT-ND5, MT-ND6, MT1M, MT2A, MTCL1, MTFR2, MTMR10, MTSS1, MUC15, MUSTN1, MYB, MYC, MYCBP2, MYD88, MYH11, MYL12A, MYL6, MYL9, MYLK, MYO6, MYOF, N4BP1, NABP1, NACA, NAMPT, NASP, NAV2, NBL1, NCOA1, NCOR2, NDFIP1, NDFIP2, NDRG1, NDRG2, NDUFA11, NECTIN1, NECTIN4, NEDD4, NEDD9, NEXN, NF1, NFAT5, NFE2L1, NFE2L2, NFIA, NFIB, NFIL3, NFYB, NGEF, NHERF1, NIBAN1, NINJ1, NIPA2, NNAT, NOP53, NPC2, NPDC1, NPTN, NR4A1, NR4A2, NRDC, NRG1, NRIP1, NRP1, NT5E, NTN1, NTRK3, NUCB2, NUDT4, NXF1, OASL, OAZ1, OCLN, ODC1, OGFRL1, OLAH, OSBPL1A, OSMR, OVOL1, P3H3, P4HA1, PAK6, PALM2AKAP2, PALS1, PAM, PAQR6, PARD3, PARD3B, PARD6B, PARD6G, PARVA, PAWR, PBX3, PBXIP1, PCDHGC3, PCF11, PCLO, PCM1, PCP4, PDCD4, PDE4B, PDGFA, PDK4, PDLIM3, PDLIM4, PDLIM7, PDPN, PDS5B, PDZD8, PDZK1IP1, PDZRN3, PEBP1, PEG3, PELI1, PER2, PERP, PFKP, PFN1, PGF, PHB1, PHLDA3, PHLDB1, PHLDB2, PIK3CA, PIK3CB, PKD2, PKIB, PKP1, PLAAT3, PLAC8, PLAGL1, PLAT, PLAUR, PLCE1, PLEC, PLEK2, PLEKHA3, PLEKHA4, PLET1, PLIN2, PLK2, PLOD1, PLP2, PLPP1, PLPP2, PLPP3, PLS3, PLSCR1, PLTP, PLXDC2, PMEPA1, PMP22, PODXL, POGLUT1, POPDC2, POSTN, PPFIBP1, PPIA, PPIC, PPIF, PPIL4, PPM1L, PPP1CB, PPP1R10, PPP1R12A, PPP1R14A, PPP1R14B, PPP2R1B, PPP2R2D, PPP2R3A, PPP4R2, PRDM2, PRDX1, PRDX2, PRDX4, PRDX5, PREX2, PRKAR1A, PRKAR2B, PRLR, PRNP, PROCR, PROS1, PRP4K, PRR27, PRR7, PRRG4, PRSS23, PTGDS, PTGFRN, PTMS, PTN, PTPN13, PTPRD, PTPRG, PTPRZ1, PURB, PVR, PXDC1, PYCARD, QSOX1, RAB11FIP1, RAB17, RAB20, RAB24, RAB25, RAB2A, RAB7A, RAB7B, RABAC1, RABEP1, RACK1, RAD50, RAI14, RALA, RALGDS, RANBP2, RAP1B, RAP2C, RARRES1, RASD1, RASGRP3, RASL11A, RASSF3, RASSF4, RB1, RBBP6, RBBP7, RBFOX2, RBP1, RBP7, RBPMS, RCAN1, RCL1, RCN2, RECQL, REEP3, REEP5, RELL1, RELN, REM2, RERE, REV3L, RFLNB, RGL3, RHEB, RHOB, RHOC, RHOQ, RHOT1, RHOV, RHPN2, RIN2, RIPK4, RND1, RNH1, ROBO2, ROCK1, RPH3AL, RPL10, RPL10A, RPL11, RPL12, RPL13, RPL14, RPL15, RPL17, RPL18, RPL18A, RPL19, RPL22L1, RPL23, RPL23A, RPL24, RPL28, RPL34, RPL35, RPL36, RPL5, RPL6, RPL7, RPL9, RPLP0, RPLP1, RPP21, RPS11, RPS12, RPS15A, RPS16, RPS17, RPS18, RPS19, RPS20, RPS21, RPS27, RPS28, RPS3, RPS3A, RPS4X, RPS5, RPS6KA1, RPS7, RPS8, RPSA, RRAS, RSBN1, RSF1, RSRC2, RTN1, RTN3, RUNX1, S100A10, S100A11, S100A16, S100A6, SAMD4A, SASH1, SAT1, SCARA3, SCARB1, SCD5, SCG5, SCNN1B, SCNN1G, SCP2, SDC1, SDC2, SEC11C, SEMA3C, SEMA5A, SEMA6D, SERPINB9, SERPINE1, SERPINH1, SERTAD1, SESN2, SESTD1, SETD2, SETD5, SFN, SFPQ, SFR1, SFRP1, SGCG, SGK1, SH3D19, SH3GLB1, SHROOM3, SIK1, SKI, SKP1, SLC14A1, SLC1A1, SLC20A1, SLC25A25, SLC25A4, SLC2A1, SLC30A4, SLC34A2, SLC38A2, SLC3A2, SLC41A1, SLC4A4, SLC5A8, SLC66A2, SLC6A14, SLC7A1, SLC7A11, SLC7A5, SLIT3, SMAD7, SMAGP, SMAP1, SMARCA1, SMARCA2, SMARCA4, SMARCC1, SMCHD1, SMIM22, SMIM3, SMOX, SMS, SMTN, SNORC, SNRNP70, SOBP, SOCS3, SOCS5, SOD1, SOD2, SORBS1, SOX9, SPARC, SPATS2L, SPECC1, SPEN, SPHK1, SPINT2, SPRED1, SPRY1, SQLE, SQOR, SRC, SRF, SRP14, SRSF11, SRSF3, SS18, ST14, ST3GAL4, STAT3, STEAP4, STIM1, STK39, STMN1, STOM, STRN3, STX16, STXBP6, SUCO, SUSD6, SUZ12, SVIL, SYNM, TACC1, TACC2, TAGLN, TALDO1, TAS1R2, TAX1BP3, TBC1D9, TBX3, TC2N, TCEAL9, TCF7L2, TEAD1, TEC, TENM2, TES, TF, TFAP2B, TFAP2C, TGFB1I1, TGFB2, TGFB3, TGFBR3, TGIF1, TGM2, THRSP, TIAM1, TIFA, TIMP1, TIMP2, TIMP4, TINAGL1, TIPARP, TKT, TLN1, TM4SF1, TMBIM1, TMCC3, TMED10, TMEM123, TMEM150C, TMEM200A, TMEM200C, TMEM254, TMF1, TMOD3, TMPRSS2, TMPRSS4, TMSB10, TMSB4X, TMTC4, TNFRSF12A, TNFRSF1A, TNFRSF21, TNFSF10, TNRC18, TNRC6A, TNS3, TOB1, TOPORS, TP53, TP53INP2, TP63, TPBG, TPM1, TPM2, TPP2, TPT1, TRA2A, TRA2B, TRIB1, TRIL, TRIOBP, TRIP12, TRMT6, TRPM3, TSC22D1, TSHZ2, TSPAN2, TSPAN3, TSPAN7, TTC28, TUBA1A, TUBB2A, TUBB4B, TWF1, TWSG1, TXNIP, UBA52, UBC, UBE2S, UBN1, UBTF, UCP2, UGDH, UGT1A1, UNC5B, UPK1B, UQCR10, URI1, USP34, USP47, USP54, USP6NL, USP9X, UTRN, VASN, VASP, VAV3, VCAN, VCL, VDAC1, VEGFA, VEZF1, VIM, VPS13C, VPS4B, VTCN1, WASF2, WDR43, WEE1, WFDC2, WIPF1, WLS, WNK1, WNT11, WNT4, WNT5B, XDH, XPO1, YAF2, YWHAH, ZBTB10, ZBTB11, ZBTB20, ZBTB38, ZC3H11A, ZC3H12A, ZC3H7B, ZFAND5, ZFP36, ZFP36L1, ZFP36L2, ZFP91, ZNF292

Column: 41467_2022_35043_MOESM8_ESM.xlsx-SD_Control_cluster1-gene
Caption: cell expressing G2/M cell cycle phase markers (G2/Mhigh) or progenitor-like cells expressing alveolar markers (Elf**5**)  Supplementary Dataset 5
Genes (1678): AADAT, AASDHPPT, ABCB4, ABHD14B, ABHD17B, ABI1, ABRACL, ACAA2, ACACB, ACADL, ACKR3, ACLY, ACOT1, ACP6, ACSL1, ACSM3, ACTA1, ACTA2, ACTB, ACTG1, ACTG2, ACTN1, ACTR3, ACVR1, ACVR2A, ADAM17, ADAMTS1, ADAMTS3, ADAMTS9, ADD3, ADGRA3, ADGRG1, ADGRL2, ADIPOR1, ADSS2, AEBP1, AFAP1, AFDN, AFF1, AFTPH, AGPAT3, AGPAT4, AGPAT5, AGTRAP, AHDC1, AHNAK, AIG1, AIMP1, AJUBA, AKAP12, AKIRIN1, AKR1B1, AKR7A2, AKT3, AKTIP, ALCAM, ALDH1A3, ALDH2, ALDH7A1, ALDOA, ALDOC, ALKBH5, ALPL, AMD1, AMOTL1, ANGPTL4, ANKRD11, ANKRD13C, ANKRD50, ANO1, ANO3, ANO6, ANTXR1, ANXA1, ANXA11, ANXA2, ANXA4, ANXA5, ANXA8, APEX1, APH1A, API5, APLP2, APOE, APPL2, AQP5, AR, ARC, AREG, ARF3, ARFGAP2, ARFGEF1, ARG1, ARG2, ARHGAP20, ARHGAP21, ARHGAP23, ARHGAP8, ARHGDIA, ARHGEF2, ARHGEF3, ARL13B, ARL4A, ARL5B, ARL6IP5, ARPC1A, ARPC1B, ARRDC1, ARRDC4, ART3, ART4, ASAP1, ASPH, ATAD2, ATF3, ATF4, ATP1A1, ATP1A2, ATP1B3, ATP2A2, ATP2B4, ATP2C2, ATP5F1B, ATP5F1E, ATP5ME, ATP5MG, ATP5PD, ATP6V0C, ATP6V1B1, ATP6V1B2, ATP6V1E1, ATP6V1F, ATRN, ATXN1, ATXN10, ATXN7, AXL, AZIN1, B2M, B3GNT2, BACE2, BAG1, BAG3, BAIAP2, BAMBI, BARX2, BASP1, BBX, BCAM, BCHE, BCKDHB, BCL10, BCL2L1, BCL2L11, BCO2, BGN, BHLHE40, BICDL2, BIRC2, BIRC3, BLOC1S6, BLTP3B, BMPR1B, BNIP2, BOC, BOD1L1, BOLA2, BRCC3, BRD1, BRK1, BRMS1, BSPRY, BST2, BTAF1, BTN1A1, BZW1, BZW2, C1GALT1, C1R, C1S, C4B, CABCOCO1, CACNA2D1, CADPS2, CALD1, CALM2, CALML3, CALR, CALU, CAMK2N1, CAMK4, CAMSAP1, CAMSAP2, CANX, CAPG, CAPN6, CAPZB, CARD14, CARHSP1, CASP8AP2, CAT, CAV1, CAVIN1, CAVIN3, CBFB, CBLC, CCDC107, CCDC50, CCDC88A, CCDC88C, CCL2, CCN1, CCN2, CCND1, CCPG1, CCSER2, CCT7, CCT8, CD14, CD164, CD200, CD24, CD2AP, CD302, CD320, CD44, CD47, CD48, CD59, CD63, CD81, CD82, CDC14A, CDC37, CDC42EP1, CDC50B, CDCP1, CDH1, CDH3, CDK17, CDK2AP1, CDK2AP2, CDKN1C, CDO1, CDR2, CDV3, CEACAM1, CEBPB, CEBPD, CEBPZ, CEP164, CEP70, CERT1, CFAP298, CFDP1, CFH, CFI, CFL1, CGN, CGNL1, CHAC1, CHD1, CHD2, CHD7, CHI3L1, CHIC2, CHKA, CHL1, CHMP2A, CHMP4C, CHST1, CHSY1, CIAO2A, CIB2, CIBAR1, CIRBP, CIRSR, CITED1, CITED2, CKB, CKS1B, CLCA1, CLCN3, CLDN3, CLDN4, CLDN6, CLDN7, CLDN8, CLDND1, CLIC1, CLIC4, CLINT1, CLTA, CLU, CMBL, CMIP, CMPK1, CMTM7, CMTM8, CNN1, CNN3, CNP, CNPPD1, CNPY2, COA3, COA5, COBL, COL12A1, COL14A1, COL16A1, COL17A1, COL18A1, COL2A1, COL4A1, COL4A2, COL4A5, COL5A2, COL7A1, COL9A1, COL9A2, COMMD2, COMT, COPB1, COPS5, COPZ1, COQ10B, COTL1, COX16, COX4I1, COX5A, COX6A1, COX6C, COX8A, COXFA4, CP, CPNE3, CPNE8, CR1L, CRABP2, CRB3, CREB3L4, CREB5, CREBRF, CRELD1, CREM, CRIM1, CRISPLD2, CRYL1, CSAD, CSN1S1, CSN3, CSRP1, CST3, CSTB, CTBP2, CTDSPL, CTDSPL2, CTIF, CTNNAL1, CTNND2, CTSA, CTSB, CTSC, CTSD, CTSE, CTSH, CTSL, CTSZ, CTTNBP2NL, CXADR, CXCL1, CXCL12, CXCL14, CXCL16, CXCL2, CXXC5, CYB561, CYB5A, CYP7B1, DAB2, DAB2IP, DACH1, DACT3, DAD1, DAG1, DAPK1, DCLK1, DCTN3, DDB1, DDIT3, DDIT4, DDT, DDX41, DDX54, DECR1, DEK, DENND2C, DEPTOR, DERA, DEXI, DGKI, DHRS4, DHX32, DIAPH1, DIPK2A, DKK3, DLK2, DLL1, DMD, DNAJB1, DNAJC10, DNAJC21, DNAJC3, DNASE2, DNMBP, DOCK3, DOCK8, DPEP1, DPY19L1, DPYSL3, DSC3, DSG3, DSP, DST, DSTN, DUOX1, DUOXA1, DUSP1, DUSP14, DUSP16, DUSP22, DUSP5, DUSP6, DUSP7, DUSP8, DYNLRB2, DZIP1, ECE1, ECHDC1, ECI1, EDF1, EDRF1, EEF1D, EEF2, EEPD1, EFEMP2, EFNA1, EFNB1, EGFL6, EGFL8, EGFR, EGR2, EHBP1, EHD4, EHF, EID1, EIF2A, EIF2S3, EIF3J, EIF4A2, EIF4G2, EIF4G3, ELF3, ELF5, ELOC, EMB, EMD, ENAH, ENC1, ENG, ENO1, ENPP3, EPAS1, EPB41L2, EPB41L5, EPCAM, EPHA2, EPN2, EPRS1, EPS15, EPS8L2, EPSTI1, ERAP1, ERBB3, ERMP1, ERP29, ERRFI1, ESD, ESRP1, ETF1, ETFA, ETHE1, ETS1, ETS2, ETV4, ETV5, EVA1B, EVA1C, EVL, EXOSC5, EXT1, EZR, F11R, F2RL1, F3, FABP5, FADS1, FAM114A1, FAM13C, FAM177A1, FAM20C, FAM219B, FAM241B, FAM89B, FASN, FAT1, FBLIM1, FBXL22, FBXO11, FBXO32, FDPS, FDX2, FEM1B, FERMT1, FERMT2, FGF1, FGFR1, FGFR2, FGFRL1, FGG, FHDC1, FHIP2A, FHL3, FHOD3, FJX1, FKBP1A, FKBP3, FKBP9, FLNA, FLNB, FLOT1, FLOT2, FLT1, FMNL2, FMOD, FOSL1, FOXC1, FOXN3, FOXO1, FOXP1, FRK, FRMD4B, FRMD6, FRMD8, FRYL, FST, FSTL1, FTH1, FUCA1, FURIN, FYN, FZD1, G3BP2, GABARAP, GABARAPL1, GABARAPL2, GADD45A, GADD45B, GADD45G, GALNT18, GALNT3, GALNT7, GAPDH, GAS1, GAS6, GASK1B, GATA3, GATD3, GCC2, GDA, GDI2, GEM, GFPT1, GFPT2, GFRA3, GFUS, GGH, GGTA1, GHR, GJA1, GJB2, GK, GKAP1, GLO1, GLOD4, GLRX3, GLRX5, GLS, GLUL, GNB2, GNE, GNG13, GNL2, GNL3, GOLGA4, GOLIM4, GOLM2, GOLPH3, GON7, GP2, GPATCH8, GPC4, GPCPD1, GPM6B, GPNMB, GPRC5B, GPSM2, GPSM3, GPX7, GPX8, GRAMD4, GRINA, GRPEL2, GSN, GSS, GSTA4, GSTO1, GSTP1, H3-3B, H3-5, H4C2, HACD1, HAS2, HBEGF, HDAC2, HDGFL3, HERC6, HERPUD1, HES1, HEXA, HEXIM1, HGF, HIBADH, HIF1A, HINT2, HIVEP3, HK1, HK2, HMGB2, HMGN2, HMGN3, HMOX1, HNRNPA1, HNRNPD, HNRNPLL, HOMER1, HOOK1, HOPX, HPN, HS6ST1, HSDL2, HSP90AA1, HSP90AB1, HSPA13, HSPA14, HSPA1B, HSPA2, HSPA4L, HSPA5, HSPA8, HSPA9, HSPB1, HTRA1, HUNK, ICA1, ICAM1, ID2, ID3, ID4, IER3, IER5, IFI44, IFITM1, IFITM3, IFNGR1, IFNGR2, IFNK, IFT43, IGBP1, IGFBP2, IGFBP4, IGFBP5, IGSF10, IGSF3, IL17B, IL18, IL33, IL6, IL6R, IL6ST, IMPDH2, ING2, ING5, INHBB, INSIG1, IQGAP1, IQGAP2, IRAG1, IRF6, IRS2, IRX1, IRX4, ISG20, IST1, ISYNA1, ITGA1, ITGA2, ITGA6, ITGA8, ITGB1, ITGB6, ITM2B, ITPKC, ITPR1, ITPR2, IVNS1ABP, JAG1, JAG2, JAM2, JAM3, JDP2, JMJD1C, JMY, JTB, JUN, JUNB, JUND, JUP, KANK1, KAZN, KCNH1, KCNIP4, KCNK1, KCNK5, KCNQ5, KDELR1, KDELR3, KDM7A, KIDINS220, KIF13A, KIF13B, KIF5B, KIRREL1, KIT, KITLG, KLC3, KLF4, KLF5, KLF6, KLF7, KLHL29, KMT2A, KMT2E, KNG1, KRAS, KRT14, KRT15, KRT16, KRT17, KRT18, KRT19, KRT23, KRT5, KRT7, KRT8, LAD1, LALBA, LAMA1, LAMA4, LAMB1, LAMB2, LAMB3, LAMC1, LAMC2, LAMP1, LAMP2, LAMTOR2, LAMTOR5, LASP1, LBP, LCMT1, LCN2, LDHA, LDLRAD3, LEFTY1, LGALS3, LGALS7, LGALS9, LGMN, LHFPL6, LIFR, LIMA1, LIPA, LIPE, LIX1L, LMNA, LMO1, LMO4, LMO7, LMOD1, LPAR1, LPIN2, LPL, LPP, LRATD1, LRBA, LRIG2, LRP1, LRP12, LRRC8C, LRRC8D, LRRFIP1, LSR, LTBP1, LTBP3, LTBP4, LTC4S, LUC7L3, LUZP1, LYN, LYPD3, LYSMD3, MACC1, MAGED2, MAGI1, MAGI2, MAGI3, MAGOH, MAGT1, MAL2, MALT1, MAN1A1, MAN2A1, MANEA, MANF, MAP1B, MAP1LC3A, MAP1LC3B, MAP3K20, MAP3K6, MAP3K8, MAP4, MAP4K3, MAP4K5, MAP6, MAP7, MAP7D1, MAPK14, MAPK3, MAPKAPK2, MAPKAPK3, MAPRE1, MARCKS, MARCKSL1, MAT2A, MATN2, MBNL2, MBP, MCEE, MCTP2, MDFIC, MDK, MDM2, ME1, MED10, MEDAG, MEF2C, MERTK, MET, METTL9, MEX3B, MFAP2, MFGE8, MFSD6, MGARP, MGLL, MGP, MGST1, MGST2, MGST3, MIA, MIA2, MICOS10, MID2, MIDEAS, MIEN1, MINDY2, MKNK2, MLPH, MMP2, MPDU1, MPRIP, MPST, MPZL2, MPZL3, MRC2, MRPL14, MRPL32, MRPL41, MRPL54, MRPS14, MRPS33, MRPS6, MSMO1, MSRB1, MSRB3, MT-CO1, MT-ND2, MT-ND3, MT-ND4L, MT1M, MT2A, MTHFD1, MTHFD2, MTMR10, MTSS1, MUC15, MUSTN1, MXRA8, MYB, MYC, MYCBP2, MYG1, MYH11, MYH14, MYL12A, MYL6, MYL9, MYLK, MYO5B, MYO5C, MYO6, MYOF, N4BP1, NAA25, NACA, NAGA, NAMPT, NANS, NARS1, NASP, NAV2, NAXD, NBL1, NCALD, NCOA1, NCOA7, NCOR2, NDEL1, NDFIP1, NDFIP2, NDRG1, NDRG2, NDUFA11, NDUFB11, NDUFB5, NDUFB8, NDUFC2, NECAP2, NECTIN1, NECTIN2, NECTIN4, NEDD4, NEDD9, NEK6, NEXN, NF1, NFE2L1, NFE2L2, NFIA, NFIL3, NFKBIZ, NFS1, NFYB, NGEF, NHERF1, NHSL1, NIBAN1, NID1, NIPSNAP2, NIPSNAP3B, NIT1, NKAPD1, NMD3, NME3, NNAT, NOL7, NOP53, NOTCH1, NPAS2, NPC2, NPDC1, NPEPPS, NPM1, NPTN, NR1D1, NR4A1, NR4A2, NR4A3, NRDC, NRG1, NRG2, NRIP1, NRP1, NRTN, NSMCE4A, NT5E, NTN1, NTRK3, NUAK2, NUCB2, NUDT4, NXPH3, OAZ1, OCLN, ODC1, OGFRL1, OGT, OLA1, OLAH, OPHN1, ORAI1, ORMDL2, OSMR, OSTC, OVOL1, OXA1L, P3H2, P3H3, P4HA1, P4HB, PABPC4, PABPN1, PALM2AKAP2, PALS1, PANX1, PAPSS1, PAQR6, PARD3, PARD3B, PARD6B, PARD6G, PARK7, PARM1, PARP9, PARVA, PAWR, PBX3, PBXIP1, PCDH18, PCDHGC3, PCLO, PCM1, PCNA, PCP4, PCYOX1, PDCD4, PDCD6IP, PDCL3, PDE4B, PDE7A, PDGFA, PDGFB, PDIA3, PDK4, PDLIM2, PDLIM3, PDLIM4, PDLIM7, PDPN, PDZD8, PDZK1IP1, PDZRN3, PEBP1, PEG3, PELI1, PELO, PERP, PFDN1, PFKFB3, PFKP, PFN1, PGAM1, PGF, PGK1, PGM2, PHACTR2, PHB1, PHLDA1, PHLDA3, PHLPP1, PHYHD1, PICALM, PIEZO1, PIGX, PIK3CB, PJA1, PKD2, PKIB, PKP1, PLA2G12A, PLA2R1, PLAAT3, PLAC8, PLAGL1, PLAUR, PLCB4, PLCE1, PLEKHA4, PLET1, PLIN2, PLK2, PLK3, PLOD1, PLP2, PLPP1, PLPP2, PLPP3, PLS3, PLSCR1, PLTP, PLXDC2, PLXNB2, PMEPA1, PMP22, PMVK, PNISR, PNRC1, PNRC2, PODXL, POF1B, POFUT2, POGLUT1, POLR1F, POLR2E, POP5, POPDC2, PPFIBP1, PPIA, PPIAL4D, PPIF, PPIL4, PPL, PPP1CA, PPP1CB, PPP1R10, PPP1R12A, PPP1R14A, PPP1R14B, PPP1R15A, PPP1R36, PPP1R9A, PPP2CB, PPP2R1A, PPP2R1B, PPP2R3A, PPP4R2, PRAG1, PRDX3, PRDX4, PRDX5, PRELP, PREX2, PRICKLE2, PRKAR1A, PRKCA, PRLR, PRMT1, PRNP, PROCR, PROS1, PRP4K, PRR27, PRR7, PRRG4, PRSS22, PRSS23, PRSS8, PSENEN, PSMA6, PSMB10, PSMB9, PSMC1, PSME1, PSME2, PSME4, PTBP1, PTBP2, PTBP3, PTGDS, PTGES, PTK2B, PTMS, PTN, PTP4A1, PTPRF, PTPRG, PTPRZ1, PTX3, PURB, PVR, PXDC1, PYCARD, PYGL, QSOX1, RAB11FIP1, RAB17, RAB20, RAB21, RAB24, RAB25, RAB27A, RAB3D, RAB5IF, RAB6A, RAB7A, RAB7B, RAB8B, RABAC1, RABGEF1, RAI14, RALBP1, RAN, RAP2C, RARRES1, RASA1, RASEF, RASGRP3, RASL10A, RASL11A, RASSF3, RASSF4, RB1, RB1CC1, RBBP6, RBBP8, RBFOX2, RBM47, RBMS3, RBP1, RBP7, RBPMS, RCAN1, RCL1, RCN1, RCN2, RCOR1, RECQL, REEP3, REEP5, RELL1, RELN, RER1, RERE, RESF1, RFLNB, RGS2, RHEB, RHOB, RHOG, RHOQ, RHOT1, RHOV, RHPN2, RILPL1, RIN2, RNASET2, RND1, RNF10, RNH1, RNPEP, ROBO2, ROCK1, ROR2, RORA, RPH3AL, RPIA, RPL10, RPL11, RPL12, RPL14, RPL17, RPL18, RPL18A, RPL22L1, RPL23, RPL23A, RPL24, RPL36AL, RPL41, RPL5, RPL6, RPL7, RPLP0, RPLP1, RPN1, RPS18, RPS19BP1, RPS27, RPS27L, RPS5, RPS6KA1, RRAGA, RRAS, RRBP1, RSBN1, RSRC2, RSRP1, RSU1, RTN3, RTN4, RTRAF, RUNX1, RYBP, S100A10, S100A11, S100A16, S100A6, S100B, SAMD4A, SASH1, SAT1, SCAMP2, SCAMP4, SCARB1, SCARB2, SCG5, SCHIP1, SCNN1B, SCNN1G, SCP2, SDC2, SDCBP, SDF2, SEC11C, SEC14L2, SEMA3C, SEMA5A, SEMA6D, SERINC5, SERPINB5, SERPINB9, SERPINE1, SERPING1, SERPINH1, SERTAD4, SESN2, SESN3, SESTD1, SFN, SFR1, SFRP1, SFRP2, SFT2D2, SGCB, SGCG, SGK1, SH2D4A, SH3BGRL3, SH3GLB1, SH3YL1, SHANK2, SHROOM3, SHTN1, SKI, SKIL, SLBP, SLC14A1, SLC16A1, SLC1A1, SLC20A1, SLC25A25, SLC25A39, SLC25A4, SLC2A1, SLC30A4, SLC34A2, SLC38A2, SLC39A14, SLC3A2, SLC41A1, SLC44A1, SLC45A3, SLC4A4, SLC50A1, SLC5A8, SLC66A2, SLC6A14, SLC6A6, SLC7A1, SLC7A11, SLC7A5, SLC8A1, SLIT3, SLK, SMAD7, SMAGP, SMAP1, SMARCA1, SMARCA2, SMARCA5, SMARCD2, SMARCE1, SMCHD1, SMIM22, SMIM3, SMOX, SMTN, SNAI2, SNAPC3, SND1, SNORC, SNRPD3, SNX18, SOBP, SOCS1, SOCS3, SOCS5, SOD1, SON, SORBS1, SORBS2, SORT1, SOSTDC1, SOX9, SPARC, SPATA13, SPATS2L, SPCS2, SPECC1, SPHK1, SPINT1, SPINT2, SPRED1, SPRY1, SQOR, SQSTM1, SRC, SREBF1, SRGN, SRPX, SRSF6, SS18, SSR2, SSR4, ST13, ST14, ST3GAL1, ST3GAL4, ST6GALNAC2, STAG2, STAP2, STARD10, STARD3, STAT5A, STEAP4, STIM1, STK39, STMN1, STOM, STON2, STRBP, STRN3, STXBP6, SUPT4H1, SUSD6, SUZ12, SVIL, SYAP1, SYF2, SYNM, TACC1, TACSTD2, TAF10, TAF4B, TAFA5, TAGLN, TALDO1, TANC2, TAOK3, TAPBP, TAS1R2, TAX1BP1, TAX1BP3, TBC1D9, TC2N, TCEAL9, TCF7L2, TEAD1, TEC, TECR, TENM2, TENT4A, TEP1, TES, TF, TFAM, TFAP2B, TFAP2C, TGFB1I1, TGFB2, TGFB3, TGFBR3, TGIF1, TGM2, TGOLN2, THBS1, THRSP, THSD7A, TIAM1, TIMM13, TIMP1, TIMP2, TIMP3, TINAGL1, TIPARP, TLN1, TLN2, TM4SF1, TMBIM1, TMBIM4, TMBIM6, TMC4, TMCC3, TMED10, TMED4, TMED9, TMEM123, TMEM147, TMEM150C, TMEM176A, TMEM179B, TMEM200A, TMEM200C, TMEM229A, TMEM254, TMEM263, TMEM38B, TMEM47, TMEM50B, TMEM59, TMOD3, TMPRSS2, TMPRSS4, TMSB10, TMSB4X, TMT1A, TMTC4, TNFRSF11B, TNFRSF1A, TNFRSF21, TNFSF10, TNIK, TNRC6A, TNS1, TNS3, TOM1L1, TOMM20, TOP1, TOR1AIP1, TOR2A, TP53, TP63, TPBG, TPD52, TPM1, TPM2, TPM4, TRABD, TRAK1, TRAPPC10, TRAPPC6A, TRIB3, TRIL, TRIM2, TRIM29, TRIM47, TRIOBP, TRMT6, TRPC3, TRPS1, TSC22D1, TSC22D3, TSHZ2, TSLIG1, TSPAN12, TSPAN2, TSPAN3, TSPAN7, TSPO, TTC28, TUBA1A, TUBB2A, TUBB6, TWF1, TWSG1, TXNDC11, TXNDC17, TXNIP, TXNRD1, U2AF1, UACA, UAP1, UBAP2, UBE2E3, UBE2R2, UBE2S, UBN1, UCK2, UFM1, UGDH, UGT1A1, ULK1, UNC119B, UNC5B, UPK1B, UQCC3, USP25, USP32, USP38, USP46, USP47, USP54, USP6NL, VASN, VAV3, VCAN, VCL, VDAC3, VEGFA, VIM, VMP1, VPS13A, VPS13C, VPS28, VPS36, VPS37B, VSIR, VTCN1, VWA1, WFDC2, WIPF1, WLS, WNT4, WNT5B, WSB1, XBP1, XDH, YAF2, YAP1, YBX1, YBX3, YES1, YTHDC1, YWHAE, YWHAH, YY1, ZBED3, ZBTB1, ZBTB20, ZC3H12A, ZDHHC2, ZDHHC3, ZFAND2A, ZFP36, ZFP36L2, ZFP91, ZNF106
